Paper: PMC13733198
Source: Rummagene, which extracts columns of genes from supplementary tables. Genes are given as human symbols even where the study used another organism, and not in the table's order.

Column: v1.xml-Table_7-Protein
Genes (10): CD4 ERBB2 CD22 IL6 IL17A CD274 CD38 CTLA4 EGFR IL2
